Paper: PMC6958602
Gene lists read by software from the paper's tables and supplementary files (Rummagene). Names were converted to human gene symbols, whatever the organism studied; row order is not kept.

Column: 13148_2019_Article_798.nxml--Gene
Caption: differentially methylated positions, DMPs were identified using a conservative Bonferroni threshold of p = 1.1**3**  Differentially methylated regions (DMRs) in MRS, Army STARRS, and PRISMONESHLA-DPB1HLA-DBP1KCNE1HLA-DRB1MAD1L1HOXA4TRMT12SLC17A3NTRK1IFT140MFSD6LIFI140LRRC14BKIF25DIP2CPRDM16LINC00612LOC144571SHANK2TNRC63
Genes (16): NES, NTRK1, HLA-DRB1, IFT140, TYW2, SLC17A3, HOXA4, LRRC14B, KIF25, SHANK2, DIP2C, HLA-DPB1, KCNE1, PRDM16, MFSD6L, MAD1L1
